Paper: PMC8474245
Source: Rummagene, which extracts columns of genes from supplementary tables. Genes are given as human symbols even where the study used another organism, and not in the table's order.

Column: mmc1.docx-0-AKT1
Caption: Supplementary Figure 1 and Supplementary Tables 1 and 2
Genes (14): AKT2 AKT3 ALK ATM BRAF BRCA1 BRCA2 CTNNB1 DDR2 EGFR ERBB2 ERBB3 ERBB4 ESR1

Column: mmc1.docx-0-EZH2
Caption: Supplementary Figure 1 and Supplementary Tables 1 and 2
Genes (14): FBXW7 FGFR1 FGFR2 FGFR3 FGFR4 FOXL2 GATA3 GNA11 GNAQ H3-3A H3C2 HRAS IDH1 IDH2

Column: mmc1.docx-0-INPP4B
Caption: Supplementary Figure 1 and Supplementary Tables 1 and 2
Genes (14): JAK2 KDR KEAP1 KIT KRAS MAP2K1 MAP2K2 MAP2K4 MAP3K1 MET MTOR NF1 NFE2L2 NRAS

Column: mmc1.docx-0-PALB2
Caption: Supplementary Figure 1 and Supplementary Tables 1 and 2
Genes (14): PDGFRA PIK3CA PIK3R1 POLE PPP2R1A PTEN PTPN11 RAC1 RAD51B RAD51C RET RHOA ROS1 SF3B1
